Paper: PMC2040222
Source: Rummagene, which extracts columns of genes from supplementary tables. Genes are given as human symbols even where the study used another organism, and not in the table's order.

Column: aps0191-0099.nxml--Primer
Caption: generated a 266 bp PCR fragment, were used as the control gene for RT-PCR (**Table 2**)  PCR primer sequences specific to the target genes and annealing temperaturesAE2bAE3AE4SLC26A3SLC26A4SLC26A6SLC26A7SLC26A8SLC26A9SLC26A11MUC5ACcornifin-αβ2 microglobulin
Genes (9): MUC5AC, SLC26A11, SLC26A3, SLC26A4, SLC26A6, SLC26A7, SLC26A8, SLC26A9, SLC4A9
